Paper: PMC6315342
Gene lists read by software from the paper's tables and supplementary files (Rummagene). Names were converted to human gene symbols, whatever the organism studied; row order is not kept.

Column: genes-09-00605.nxml--JS-Related_Gene
Caption: mutation in TMEM67 [14]. Despite the heterogeneity in the genes involved, several ophthalmic phenotypes (**Table 1**)  Genes, proteins, and eye phenotypes in Joubert SyndromeOMAAHI1ARL13BB9D1C2CD3C5orf42CC2D2ACEP104CEP120CEP290CLUAP1CSPP1INPP5EKIAA0556KIAA0586KIAA0753MKS1NPHP1OFD1PDE6DPOC1BRPGRIP1LTCTN1TCTN3TMEM138TMEM231TMEM237TMEM67AHI1/NPHP1AHI1/TMEM67TCTN3/TCTN2Unknown gene
Genes (27): AHI1, ARL13B, B9D1, C2CD3, CC2D2A, CEP104, CEP120, CEP290, CPLANE1, CSPP1, IFT38, INPP5E, KATNIP, KIAA0586, KIAA0753, MKS1, NPHP1, OFD1, PDE6D, POC1B, RPGRIP1L, TCTN1, TCTN3, TMEM138, TMEM231, TMEM237, TMEM67
